Paper: PMC9367690
Source: Rummagene, which extracts columns of genes from supplementary tables. Genes are given as human symbols even where the study used another organism, and not in the table's order.

Column: Table_2.xlsx-Supplementary_Table2-Cuproptosis_gene
Caption: were identified with the criteria of |Pearson R| >0.4 and a p-value<0.001 (Figure 1) (**Tables S2**)  Click here for additional data file
Genes (16): ATP7A, ATP7B, DBT, DLAT, DLD, DLST, FDX1, GCSH, GLS, LIAS, LIPT1, LIPT2, MTF1, NFE2L2, NLRP3, PDHB

Column: fonc-12-961213.nxml--CRG
Caption: 2C. The relationships between the 10 cuproptosis-related lncRNAs and cuproptosis genes are shown in **Table 3**  The correlation between cuproptosis related genes and 10 lncRNAsGCSHATP7AMTF1GLSDBT
Genes (5): ATP7A, DBT, GCSH, GLS, MTF1

Column: Table_1.xlsx-Supplementary_Table1-CRG; Table_3.docx-0-Cuproptosis-related_gene
Caption: To identify cuproptosis-related lncRNAs, 19 cuproptosis-related genes were retrieved through a literature review (**Supplementary Table S1**)  Click here for additional data file
Genes (19): ATP7A, ATP7B, CDKN2A, DBT, DLAT, DLD, DLST, FDX1, GCSH, GLS, LIAS, LIPT1, LIPT2, MTF1, NFE2L2, NLRP3, PDHA1, PDHB, SLC31A1
